Paper: PMC4519954
Source: Rummagene, which extracts columns of genes from supplementary tables. Genes are given as human symbols even where the study used another organism, and not in the table's order.

Column: ijms-16-16347.pdf-5-Coding
Genes (5): RPS17, RPS19, RPS15, RPS18, RPS16

Column: ijms-16-16347-s001.pdf-0-Gene_Name
Caption: Click here for additional data file
Genes (8): ADCY2, MAP3K4, NEU1, FOXO1, STAT5B, DDX47, CNOT10, NCK2

Column: ijms-16-16347-s001.pdf-2-Gene_Name
Caption: Click here for additional data file
Genes (6): PARD6A, ABCA2, FLNA, ARHGAP39, CHMP5, SGSH
